Paper: PMC5594099
Gene lists read by software from the paper's tables and supplementary files (Rummagene). Names were converted to human gene symbols, whatever the organism studied; row order is not kept.

Column: fmicb-08-01716.nxml--Homo_sapiens
Caption: Table **1**  HR DSB repair proteins, species, functions, and UniProtKB identifiers of human, yeast, and putative protozoan parasite homologsMRE11RAD50NSB1RPA1-RPA2-RPA3RAD51DMC1RAD54RAD54BRAD55RAD57–HOP2MND1RAD52BRCA2
Genes (10): ATRX BRCA2 DMC1 MND1 MRE11 PSMC3IP RAD50 RAD51 RAD52 RAD54B
